Paper: PMC11781809
Source: Rummagene, which extracts columns of genes from supplementary tables. Genes are given as human symbols even where the study used another organism, and not in the table's order.

Column: jogh-15-04029-s001.pdf-7-Unnamed_6
Genes (44): SIX3, RUNX1T1, PHACTR1, NFIB, ARB2A, VRK1, ACVR2A, TLR4, SMARCAL1, FRG2C, POM121L12, PDSS2, NFIA, EMP1, GABRA6, CAMK1G, C4orf33, ZEB2, CFAP74, ZBTB46, GRIN2A, ZBTB20, SYT4, MLF2, SCN2A, CADM2, KCNB2, REEP3, ZNF608, PRR16, ERAP1, REPS1, SEC63, FARP1, DMRTA1, PACS1, PTPRT, EYS, MKRN1, AKT3, GRM5, TESC, ART3, NMUR2
